Paper: PMC5370501
Gene lists read by software from the paper's tables and supplementary files (Rummagene). Names were converted to human gene symbols, whatever the organism studied; row order is not kept.

Column: jcav08p0570.nxml--Protein_Name
Caption: Family GTPases. All of the DEPs involved in the cluster were listed in Table **3**  A list of all the quantified proteins involved in the cluster of six pathways. The list contains the quantification information from combination of the two MS/MS replicates of the iTRAQ experimentType II vs. Type IACTR3CFL1CTNND1GDI2GNB2L1IQGAP1MRCL3MSNMYH9MYL6PFN1RAP1BTLN1TUBA4A
Genes (13): ACTR3, CFL1, CTNND1, GDI2, IQGAP1, MSN, MYH9, MYL6, PFN1, RACK1, RAP1B, TLN1, TUBA4A
